Source: Rummagene, which extracts columns of genes from supplementary tables. Genes are given as human symbols even where the study used another organism, and not in the table's order.

Genes (15): PRKCA, SIRT1, FLT1, SREBF1, VEGFC, VEGFA, BCHE, KDR, ELAVL4, FLT4, SOS2, PIK3C2B, VNN1, VLDLR, LPL
Column: 1753-6561-5-S9-S28.nxml--Gene
Caption: not directly for disease status but rather for an underlying distribution of disease susceptibility [**2**]  Empirical rejection rates for top causal SNPsELAVL4PIK3C2BBCHEKDRVEGFCFLT4VEGFAVNN1LPLVLDLRSIRT1FLT1SOS2SREBF1PRKCA

Paper: PMC3287863
